Paper: PMC9837166 (part 2 of 4)
Gene lists read by software from the paper's tables and supplementary files (Rummagene). Names were converted to human gene symbols, whatever the organism studied; row order is not kept.

Column: 42003_2023_4415_MOESM8_ESM.xlsx-Supplementary_Data_6-Unnamed_1
Caption: Supplementary Data 6
Genes (1354): AACS, AASDH, ABCB7, ABCF1, ABI3BP, ABRAXAS1, ABT1, ACER1, ACOT8, ACOX2, ACTR8, ACVR1, ADA, ADAD2, ADAM28, ADAM32, ADAM33, ADAT2, ADGRF5, ADHFE1, ADORA1, ADRA1D, ADRA2B, ADRB2, ADRM1, AFF1, AFF3, AFTPH, AGPAT2, AJUBA, AK6, AK8, AKAP11, AKAP5, AKAP8L, AKAP9, AKIP1, AKIRIN2, AKR1B1, ALDH16A1, ALG6, ALKBH2, ALKBH8, ALMS1, ALPK3, AMZ2, ANGPT1, ANKRD10, ANKRD2, ANKRD24, ANKRD55, ANKRD60, ANKS6, ANO10, ANP32A, ANXA9, AOAH, AP4M1, APBB1, APBB3, APOA5, APOO, APP, AREL1, ARFGAP2, ARFIP2, ARFRP1, ARHGAP21, ARHGAP24, ARHGAP45, ARHGEF1, ARHGEF12, ARHGEF17, ARHGEF3, ARHGEF33, ARHGEF37, ARHGEF5, ARL16, ARL8B, ARMC8, ARMCX4, ARRDC2, ART4, ASB15, ASB18, ASCC2, ASIC1, ASIC5, ASPM, ASTE1, ASTL, ASZ1, ATG5, ATP1B1, ATPSCKMT, ATXN2, ATXN2L, AVPR1B, AWAT1, B3GALNT2, B3GNT5, BABAM1, BABAM2, BAHD1, BARD1, BAZ1A, BAZ1B, BCL2L10, BDH2, BECN1, BICC1, BICDL2, BICRAL, BIK, BIN2, BIRC6, BMP6, BOLA3, BPIFB3, BPIFC, BPNT2, BRAT1, BRS3, BTG3, BTG4, BTN1A1, C14orf180, C1D, C1QTNF5, C21orf91, C2CD5, C6orf15, C8B, CA14, CA6, CABP2, CACNG3, CADM1, CALD1, CALR, CAMSAP2, CAP2, CAPG, CAPZB, CARD14, CARF, CARS2, CASP9, CAT, CATSPER1, CATSPER3, CATSPER4, CATSPERD, CAVIN3, CBS, CBX2, CBY2, CCDC136, CCDC167, CCDC169, CCDC170, CCDC24, CCDC28B, CCDC59, CCDC81, CCDC97, CCER2, CCL25, CCN6, CCNL1, CCNT2, CCR10, CCSER2, CD2, CD244, CD300A, CD300LB, CD300LF, CD300LG, CD48, CD72, CD79A, CD82, CD8B, CDC123, CDC14A, CDC14B, CDC42SE1, CDC42SE2, CDHR4, CDHR5, CDIP1, CDK5RAP3, CDKL4, CDKN1A, CELF5, CENATAC, CENPT, CEP126, CEP128, CEP250, CEP295, CEP68, CERS3, CETN2, CFAP263, CFAP57, CFD, CFI, CHCHD2, CHCHD6, CHI3L1, CHMP3, CHMP4C, CHMP7, CHRM1, CHRNA4, CHST11, CHST15, CHST4, CHTF8, CIB1, CIB2, CIB3, CIDEB, CINP, CIRSR, CKAP2L, CLCF1, CLCN6, CLDN8, CLIC1, CLN8, CLNK, CLPTM1, CLU, CMBL, CMTM4, CMTM7, CNDP1, CNGA4, CNMD, COA8, COBLL1, COL17A1, COL18A1, COL19A1, COL6A1, COL7A1, COL9A1, COMMD9, COQ4, COX18, COX19, COX4I1, COX6B1, CPM, CR2, CRACR2A, CRAT, CREB3, CREB3L4, CRHBP, CRIPT, CRLF1, CRTC1, CRYBG3, CRYZL1, CSF1, CSF2, CTBP2, CTDP1, CTSA, CTSF, CTSG, CUEDC1, CUZD1, CWC15, CXADR, CXCL5, CYB561D2, CYB5R3, CYB5R4, CYP11A1, CYP21A2, CYP39A1, CYP4V2, DALRD3, DARS1, DAZL, DBI, DBNDD1, DCAF12, DCAF4, DCLRE1A, DCLRE1C, DCP1B, DCT, DCUN1D3, DCX, DDAH1, DDC, DDIAS, DECR2, DENR, DEPDC7, DHRS11, DHRS7, DHRS9, DHX29, DHX30, DHX9, DIXDC1, DKKL1, DLEC1, DMKN, DMP1, DMRT2, DMRT3, DMRTC2, DMTF1, DMTN, DNAI4, DNAJB13, DNAJB9, DNAJC18, DNALI1, DNASE2B, DOK2, DOT1L, DPY19L3, DSPP, DTYMK, DUS3L, DUSP11, DYNC2LI1, E2F4, EBNA1BP2, ECD, ECHS1, EDF1, EDRF1, EEF1AKMT3, EEF1D, EEF1E1, EEF2K, EFCAB9, EFEMP1, EFHC1, EFNA5, EFS, EGFL8, EIF2AK1, EIF3L, EIF4ENIF1, ELK3, ELOVL5, ELP1, EMC9, EMG1, EMILIN3, EMX2, ENGASE, EOGT, EPGN, EPHX2, EPM2A, EPN3, ERICH6, ERLEC1, ERMP1, ESCO1, ETV3L, EVL, EXOC3L4, EXOC8, FAABTP, FAH, FAIM2, FAM114A1, FAM114A2, FAM161A, FAM170B, FAM222B, FAM76B, FANCE, FANCI, FASLG, FASN, FASTKD3, FBLN1, FBXL18, FBXO11, FBXO31, FBXO39, FCHO2, FDFT1, FGF4, FHAD1, FKBP3, FLOT1, FLYWCH1, FMR1, FNBP4, FNDC7, FNTB, FOCAD, FOSL2, FOXK1, FOXN4, FOXO4, FOXP1, FOXP3, FOXR1, FPGT, FRMD7, FRS2, FUOM, FXN, GAB1, GABRA6, GALNS, GALNT15, GAN, GARNL3, GATB, GBX1, GC, GCGR, GDAP1, GDF9, GDNF, GDPD4, GFOD1, GFOD2, GFRAL, GIMAP8, GJB4, GJD4, GLE1, GLIPR2, GLIS2, GLO1, GLP2R, GLYATL3, GMFB, GNAT3, GNB1L, GOLGA2, GOLGB1, GOLT1A, GOT2, GPAA1, GPAT2, GPC5, GPNMB, GPR142, GPRC5A, GPRIN1, GPS1, GPS2, GRAMD1B, GRAMD2B, GRHL3, GSR, GSTK1, GSTM5, GTF2F1, GTF2H1, GTSF1L, GUCD1, GUCY1B1, HABP2, HARBI1, HDAC3, HDDC2, HDHD2, HENMT1, HEPACAM2, HESX1, HEXD, HHEX, HIF3A, HINT2, HM13, HMBOX1, HMG20B, HMGB3, HMGCL, HNF1A, HOMEZ, HORMAD1, HOXB1, HOXB6, HOXC8, HPS4, HS3ST4, HSD11B1, HSD17B3, HSPB2, HTR2A, HTRA2, HTT, IARS2, IBTK, ICA1, ID2, IDH3G, IFITM10, IFRD2, IFT80, IFT88, IGFBP1, IK, IKBIP, IL12B, IL12RB2, IL17C, IL17RD, IL19, IL1RAP, IL2, IL20RB, IL34, IL36R, IL36RN, IL38, ILDR2, IMPACT, ING4, ING5, INHBA, INIP, INVS, IPO9, IQCE, IRAG2, IRF2BPL, IRF4, IRX3, ISG15, ISG20, ISLR, ITGB1BP2, ITPRID1, JKAMP, JMJD6, KANK2, KANSL1L, KANSL2, KAT5, KAT7, KAT8, KATNIP, KBTBD4, KCMF1, KCNIP2, KCNK18, KCNQ1, KIAA0232, KIAA2013, KIDINS220, KIF18A, KIN, KIRREL3, KISS1R, KLHDC9, KLHL26, KLHL29, KLK13, KLRG1, KMO, KMT5A, KRABD3, KRT78, KRTCAP2, L3HYPDH, L3MBTL3, LAMP2, LBP, LDB1, LDHD, LDLRAP1, LECT2, LEF1, LEPR, LHFPL5, LHX4, LHX6, LHX8, LIFR, LIG3, LMF2, LMO3, LMOD2, LMTK1, LPAR2, LRCH3, LRP10, LRRC2, LRRC28, LRRC34, LRRC56, LRRFIP2, LRSAM1, LSAMP, LSM4, LTN1, LYPD5, LYRM1, LYSMD2, LZTFL1, LZTR1, M6PR, MACROD1, MADCAM1, MAEL, MAG, MAML2, MAMSTR, MAN1B1, MANBAL, MAP1S, MAP2K3, MAP3K4, MAP7, MAP7D1, MAPKAPK3, MARCHF10, MAZ, MBL2, MBP, MBTPS1, MCAM, MCM10, MCMBP, MDM4, MECR, MED23, MEF2D, MEI1, MEIKIN, MEIOB, METTL25B, METTL5, METTL8, MFSD11, MFSD2B, MIA, MICALL2, MIDEAS, MIS18A, MLLT6, MLPH, MMD, MMUT, MOBP, MOCS3, MOGS, MORN5, MOV10, MPHOSPH9, MPP3, MPST, MPZL3, MRAS, MRGPRG, MRM2, MROH1, MRPL4, MRPL47, MRPS14, MRPS26, MRPS28, MRPS30, MRPS9, MSI1, MSI2, MSL3, MSR1, MSRB3, MSS51, MTCP1, MTERF4, MTFMT, MTG2, MTHFD2, MTIF3, MTREX, MTUS2, MTX1, MUSK, MVP, MYCBPAP, MYCT1, MYL6B, MYLIP, MYO15A, MYO19, MYRF, MYRFL, MYRIP, MYZAP, NAA60, NAALADL1, NABP1, NAF1, NAGLU, NAT10, NCAPG2, NCOA5, NDEL1, NDFIP1, NDRG2, NDUFS4, NDUFS7, NDUFV3, NECAB2, NECAB3, NECTIN3, NEDD8, NEIL2, NEK6, NEK8, NEMP1, NET1, NETO1, NEU4, NFATC3, NFE2L2, NHLRC1, NICN1, NIPA1, NIPBL, NISCH, NIT2, NKTR, NMB, NME8, NOBOX, NOD1, NOL10, NOL4L, NPAS3, NPAS4, NPC2, NPY1R, NPY5R, NR1D1, NR1H2, NR2C2AP, NR2E1, NR2E3, NR5A2, NR6A1, NRDC, NRG3, NSMAF, NSUN7, NTN5, NUBP2, NUDT12, NUP42, NUP85, NXNL2, NYNRIN, OASL, OAZ3, OCIAD1, ODF2L, OGA, OGFOD3, OGFR, OGG1, OPCML, OPN3, OPRM1, OR1L4, OSBPL9, OSM, OXLD1, OXNAD1, P2RX7, P2RY6, PABPN1L, PACRG, PACRGL, PACSIN3, PAK4, PALB2, PALM3, PARP12, PASK, PAX4, PAX6, PAX9, PBRM1, PBXIP1, PCBD1, PCED1A, PCID2, PCP4, PDCD10, PDCD7, PDE10A, PDGFD, PDHX, PEX1, PEX11G, PEX16, PEX26, PFAS, PGF, PGM3, PHACTR2, PHACTR3, PHEX, PHKB, PHLDB3, PHYH, PICALM, PICK1, PIGN, PIGO, PIGR, PIGS, PIH1D2, PIM1, PIMREG, PINX1, PIP5KL1, PITPNC1, PJVK, PKNOX2, PLAC8L1, PLAGL1, PLCZ1, PLEKHA1, PLEKHB2, PLET1, PLIN3, PLIN4, PLP2, PLSCR5, PMCH, PMVK, PNLDC1, PODNL1, POGLUT2, POLG, POLR1E, POLR3F, POM121, POMP, PP2D1, PPIC, PPP1R14D, PPP1R3A, PRAM1, PRDM2, PRDX2, PRG3, PRICKLE4, PRKAB1, PROK2, PROSER2, PROX2, PROZ, PRR14, PRR3, PRRG1, PRRG3, PRRG4, PRSS16, PRSS22, PRSS33, PRSS37, PRSS38, PRSS53, PRSS55, PSPC1, PSTK, PTCD3, PTGES, PTGIS, PTP4A1, PTPA, PTPN18, PTPN5, PTPRJ, PTPRR, PTRH1, PVALB, PWP2, PWWP2A, PXDN, PXN, PYCR1, R3HDM4, RAB14, RAB26, RAB3C, RAB3GAP1, RABEP2, RABL3, RAD51B, RAD9B, RAI1, RALYL, RAMP2, RAP1GAP, RAPGEF1, RASGRP2, RASIP1, RASL10A, RASSF2, RASSF5, RASSF9, RB1, RBCK1, RBFOX3, RBM15, RBM25, RBM34, RBM44, RBMS1, RBMS2, RBPMS2, RCAN2, RDH8, REC114, RECQL, REEP2, REEP4, RENBP, RETN, RETREG3, RFTN1, RFX4, RFX7, RFXANK, RGCC, RGL3, RGS14, RGS2, RGS5, RGS9, RHO, RHPN1, RIC3, RIGI, RILPL1, RIMS3, RIN1, RLBP1, RMDN2, RMND5B, RNF115, RNF122, RNF141, RNF170, RNF183, RNF186, RNF216, RNF24, RNF4, RNPEPL1, ROGDI, RORB, RPAIN, RPGRIP1, RPL22L1, RPL31, RPL8, RPS13, RPS18, RPS7, RPUSD4, RRAGC, RRAS2, RS1, RSRC2, RTN3, RUVBL2, RWDD2B, S100A13, SAG, SAMHD1, SAPCD2, SARNP, SCAF8, SCGB1A1, SCT, SDC2, SDHA, SEC16A, SELP, SEMA4C, SEMA4D, SEPTIN14, SEPTIN9, SERPING1, SESN1, SETD1A, SETD4, SFTPB, SFTPC, SFXN1, SGCE, SGK1, SH2B1, SH3BGR, SH3BGRL2, SH3BGRL3, SH3D19, SH3KBP1, SHC3, SHROOM3, SIGIRR, SIGLEC1, SIK3, SIKE1, SIRT5, SKA3, SKI, SLAMF8, SLC16A10, SLC16A12, SLC17A2, SLC1A2, SLC25A17, SLC25A26, SLC25A3, SLC25A36, SLC26A5, SLC2A10, SLC35D2, SLC35E3, SLC35F4, SLC46A2, SLC4A11, SLC68A1, SLC8B1, SLC9D1, SLCO2B1, SLK, SLMAP, SMG7, SMIM12, SMIM14, SMPD2, SMPD4, SMPX, SMS, SNAP29, SNAP47, SNAPC4, SNCG, SND1, SNED1, SNPH, SNRK, SNRNP48, SNRPB, SNRPD1, SNX21, SNX30, SNX33, SORBS2, SORBS3, SOWAHB, SPACA3, SPAG17, SPARCL1, SPATA19, SPATA6, SPATS1, SPDL1, SPEF1, SPG7, SPINK4, SPNS1, SPNS3, SPO11, SPON1, SPRY2, SPRYD3, SPTY2D1, SPX, SRBD1, SRCAP, SRCIN1, SRL, SRR, SRSF3, SSBP4, SSC5D, ST6GALNAC3, ST6GALNAC5, STAT6, STEAP2, STK24, STK25, STK26, STK35, STK36, STK40, STKLD1, STMN4, STMND1, STRC, STX18, STX7, SUCLG1, SUN2, SUN5, SUPT3H, SVBP, SVOP, SYBU, SYCP3, SYDE2, SYN3, SYNPO2, SYP, SYS1, SYT4, SYTL4, SZRD1, TAB1, TAF5, TAFA3, TAPBPL, TAS1R3, TAS2R40, TASOR2, TBX10, TBX3, TCF20, TCP11L1, TCTN1, TDO2, TDRD6, TEAD2, TECPR1, TECPR2, TECTB, TELO2, TESC, TET1, TEX15, TEX261, TEX35, TFAP2D, TFPI, TGFBR3L, THAP7, THEMIS, THEMIS2, THNSL2, THOC6, THTPA, TIMM21, TIRAP, TK1, TLR3, TMC6, TMC8, TMED1, TMED3, TMED7, TMEM120B, TMEM150A, TMEM161B, TMEM167A, TMEM178B, TMEM179B, TMEM18, TMEM196, TMEM198, TMEM200A, TMEM239, TMEM255A, TMEM270, TMEM59, TMEM86A, TMEM87B, TMEM9, TMPRSS11F, TMPRSS12, TMPRSS13, TMPRSS15, TMPRSS7, TNFRSF10B, TNFRSF13C, TNFRSF1B, TNFRSF21, TNIP2, TNMD, TNNI2, TNNT3, TNRC18, TOB1, TOM1L2, TOMM7, TOMT, TOPBP1, TOR1A, TOX3, TPCN1, TPD52L1, TPM2, TPP2, TRABD, TRAFD1, TRAPPC11, TRAPPC4, TRDMT1, TREML2, TRIM41, TRIM42, TRIM54, TRIM71, TRMT6, TRMT9B, TRPT1, TSC22D3, TSGA13, TSLIG1, TSLIG3B, TSPAN10, TSPAN11, TSPAN32, TSPAN7, TSPAN8, TSPAN9, TTC13, TTC28, TTLL3, TTLL5, TTPA, TTR, TULP3, TUT1, TYROBP, UBA52, UBALD2, UBL3, UBXN11, UCK1, UEVLD, UMODL1, UNC13D, UNC79, UNKL, UPK3BL1, UQCC2, UQCRC2, UROD, USO1, USP19, USP37, USP54, UTP11, UXS1, VAMP7, VAPB, VAX2, VGLL4, VPS16, VPS37A, VPS72, VRK3, VSIG1, VSIG4, VWC2, WASF2, WASF3, WBP2, WDPCP, WDR3, WDR35, WDR36, WDR4, WDR41, WDR46, WDR5, WFDC5, WFIKKN2, WHAMM, WHRN, WIPI1, WIZ, WNK4, WNT7B, WNT8B, XAB2, XAF1, XBP1, XIRP1, XPNPEP1, XRCC3, XRCC4, YARS1, YIPF2, YIPF6, YPEL4, YTHDC1, ZAR1, ZAR1L, ZBP1, ZBTB10, ZBTB14, ZBTB16, ZBTB18, ZBTB45, ZBTB7B, ZC3H3, ZC3H8, ZCCHC14, ZDHHC1, ZDHHC13, ZDHHC15, ZDHHC16, ZDHHC17, ZDHHC18, ZDHHC19, ZDHHC9, ZFAND3, ZFP41, ZFP64, ZFYVE19, ZGLP1, ZMAT2, ZMAT4, ZNF148, ZNF236, ZNF263, ZNF277, ZNF280B, ZNF316, ZNF335, ZNF385B, ZNF385C, ZNF420, ZNF500, ZNF512B, ZNF598, ZNF618, ZNF7, ZNF839, ZNHIT6, ZP2, ZPLD1

Column: 42003_2023_4415_MOESM1_ESM.docx-6-Gene_name
Caption: (Cricetinae, Cricetidae, Muroidea) constitute the dominant taxa of sympatric desert rodents in the Eurasian inland2**1**  Supplementary Information
Genes (101): ABTB1, ADAT1, ARID5A, ASIC4, BATF2, BRAT1, BTNL9, CATSPER3, CD68, CDC42EP1, CDH16, CGN, CHAT, CMIP, COASY, CSF3R, CTC1, CYGB, DLK2, DRC5, EPHX3, FAAP100, FANCF, FBLN2, FFAR2, GALC, GJD4, HNRNPM, IL17RB, KANK2, KCNK1, KIAA1755, KISS1R, LAG3, LMF2, LPAR5, MAP1S, MED26, MED27, MMRN2, MOGAT2, MST1, MTBP, MYLK, ODAD3, OLFML2B, OTOP2, PALD1, PAXX, PBRM1, PIGS, PIGZ, PKMYT1, PLA2G2F, PODXL2, POLE, PPM1H, PPP1R12C, PRLR, PRRT3, PTGDS, PTHLH, PYROXD2, R3HDML, RHBDL3, RNF43, SACK1C, SELP, SESTD1, SETBP1, SHISA8, SLC19A1, SLC34A3, SLC35B2, SLC8B1, SOBP, SOHLH1, SOX13, SSUH2, SULT4A1, SUSD4, SYNE3, TAF1C, TEPSIN, TET3, TM4SF4, TMC8, TMEM129, TMEM203, TMEM98, TNFRSF14, TOR4A, TTC22, TUBGCP6, VWCE, WDR6, WRNIP1, ZBTB40, ZDHHC24, ZNF185, ZNF513

Column: 42003_2023_4415_MOESM10_ESM.xlsx-Supplementary_Data_8-Unnamed_1
Caption: Supplementary Data 8
Genes (745): ACADS, ACO2, ACOT13, ACOX1, ACSS2, ACTR6, ADAR, ADCY10, AFF1, AGGF1, AGK, AGMAT, AGPS, AGXT, AIP, AK3, ALDH5A1, ALKBH1, ALOX5, ANAPC10, ANAPC16, ANKH, ANKIB1, ANKRD2, ANKRD6, ANXA6, AP4S1, ARFRP1, ARHGAP30, ARHGAP39, ARHGEF3, ARID5A, ARIH2, ARL10, ARMC8, ASCC1, ASIC2, ASL, ATF3, ATF6, ATG3, ATG4C, ATP5F1C, ATP6V1A, ATP6V1C2, ATXN2, AVL9, BAIAP2, BBS5, BBS7, BDNF, BICDL1, BIRC6, BMAL1, BMP10, BRCA1, C2CD5, CA10, CA5B, CACNG3, CALCR, CAPN15, CAPZB, CARF, CASQ1, CAV1, CCAR1, CCAR2, CCDC12, CCDC169, CCDC25, CCDC27, CCDC28A, CCNA1, CCSAP, CDC123, CDC14B, CDC27, CDC50B, CDK2AP2, CDK5RAP3, CDK6, CDK7, CDKN2AIP, CELF3, CEP104, CEP57, CFAP20, CHDH, CHKB, CHMP4B, CHMP7, CHRDL1, CHRNA10, CHRNA5, CIAO3, CIPC, CIT, CLDN19, CLEC16A, CLK3, CLPTM1, CLRN1, CMTM5, CMTR1, CNGA4, CNOT10, CNPPD1, CNRIP1, CNTFR, COBL, COL9A1, COPA, COPE, COPS2, COXFA4, CPLX1, CREB1, CREB3L1, CREB3L2, CRELD1, CRLF3, CRTAC1, CTCF, CTDNEP1, CTNNBL1, CTSE, CTTN, CUEDC1, CUL2, CYB5R3, DBX1, DCAF5, DDIT3, DDX47, DEF6, DENR, DEPDC7, DESI1, DET1, DGCR6, DHRS7, DIMT1, DMTF1, DNAJC10, DNAL1, DNMT3L, DPF2, DRGX, DUSP26, DUSP6, DYNLRB2, DYNLT3, EED, EFCAB11, EI24, EIF2AK4, EIF2B4, EIF4B, EIF4G2, EIF5A, ELF5, ELK3, ELP1, ELP3, EMC4, EMC7, ENTPD5, ENTR1, EOGT, EPS8L2, ERH, ERMP1, ESD, EVL, EXOSC10, EXOSC9, F2, FAABTP, FAM20A, FAM81A, FANCI, FARSB, FBF1, FBXL7, FBXO11, FBXO16, FBXO21, FBXO28, FBXO31, FBXO47, FCF1, FCHO2, FECH, FGF10, FGF14, FGF5, FGF6, FIG4, FIP1L1, FKBP3, FKBP5, FLRT2, FLT3, FN3KRP, FNDC4, FOXK1, FOXP3, FOXP4, FRMD5, FST, FSTL3, FUBP1, G6PC1, GABARAPL2, GABBR1, GABBR2, GALNT2, GAP43, GAREM1, GARNL3, GAS2, GATD1, GCAT, GDA, GET3, GFOD1, GGT5, GHITM, GIPC1, GK5, GLG1, GLRB, GMFB, GMPPA, GMPR, GMPR2, GMPS, GNA14, GNAL, GNAZ, GPATCH11, GPATCH2, GPD2, GPM6A, GPM6B, GPR137B, GPR156, GPR162, GRIN1, GSC2, GTF2IRD1, HADH, HAL, HAPLN1, HDHD2, HECTD4, HID1, HIF3A, HIGD1A, HM13, HMGB1, HMGB3, HNF1B, HNRNPLL, HOXA9, HOXB7, HOXC5, HTR1D, IDH3A, IDH3B, IFT52, IFT80, IFT81, IGSF11, IK, IKZF4, IL17RD, IL1R1, IL1RAP, ILF2, ING4, INIP, INO80, INO80B, INPP5J, INTS1, IP6K2, IPO11, IRF2, ISCA2, ISCU, ISG20L2, ITPK1, JAZF1, JMJD8, JPH4, KAT7, KCNG4, KCNJ6, KCNK2, KCTD18, KCTD7, KDF1, KGD4, KIF23, KIF9, KIRREL3, KLHDC4, KLHDC8B, KLHL15, KLHL31, KLHL42, KLHL6, KLHL7, KNTC1, L3MBTL3, LAPTM4A, LASP1, LAYN, LCLAT1, LEF1, LGI1, LMBR1, LPCAT4, LPXN, LRCH1, LRRFIP2, MADD, MAEL, MAP2, MAPK8IP1, MAPKAP1, MAPKAPK3, MARCHF4, MARCHF6, MATK, MBD6, MBLAC2, MBOAT2, MCCC2, MCM3, MCM5, MED1, MED23, MED25, MEGF6, MEIOB, MEST, METRNL, MGAT3, MINAR2, MITD1, MLLT1, MLXIP, MMP17, MMP19, MMP28, MMUT, MOB3B, MOB4, MOG, MPZL3, MRGBP, MRPL11, MRPS18B, MRPS27, MRPS30, MRPS9, MRTFB, MSH2, MSH4, MSTN, MTCP1, MTMR12, MTREX, MUSK, MYLK, MYOZ1, N4BP1, NAA40, NAA60, NACC1, NADK2, NANS, NAP1L4, NBR1, NCOA1, NDRG1, NDRG4, NDUFS1, NECTIN3, NEDD8, NFAT5, NIBAN1, NLK, NMNAT2, NOL12, NOMO1, NOP58, NOXRED1, NPC2, NPLOC4, NR1D1, NRAS, NRBP1, NSA2, NT5C3B, NTM, NTMT2, NTSR1, NUDCD2, NUDCD3, NUP37, OAZ2, OGA, OGG1, OGT, OLA1, OPA1, OPLAH, OTOL1, PACC1, PACRG, PAN2, PCBP4, PCGF3, PCYT1B, PDAP1, PDCD10, PDCD6, PDE7B, PDIA3, PDLIM3, PDPK1, PDXDC1, PFN4, PGAP2, PHACTR1, PHC3, PHF21A, PHGDH, PI4K2A, PIGK, PIK3AP1, PIK3CG, PIR, PKD2L2, PKMYT1, PKNOX2, PLEK2, PLEKHA3, PLEKHA6, PLEKHB1, PLGRKT, PNPLA2, PNPLA8, POGLUT1, POLR2G, POLR2H, POLR2K, POLR3C, POLR3F, POLR3H, POMT1, POP5, PPM1M, PPP1CB, PPP1R11, PPT2, PPTC7, PRDX3, PRKAB2, PRNP, PROX1, PRPF38A, PRPF4, PRPF6, PRSS33, PSMA1, PSMA3, PSMB3, PSMB7, PSTPIP2, PTPN22, PUS10, PXDN, RAB18, RAB27A, RAB34, RAD51B, RAG1, RAPGEF1, RBM14, RBM25, RBMS1, RCAN1, RCAN2, RDH8, RECK, REEP1, RELCH, REPS1, RERG, RFX4, RFX8, RGS8, RHOBTB3, RING1, RNF123, RNF185, RNF216, RNF24, RNF38, RNFT2, ROMO1, RP2, RPL23, RPL27A, RPL32, RPL7, RPN2, RPS10, RPS13, RPS2, RPS3A, RRP7A, RS1, RSPH9, RTP1, RUNDC3A, RUVBL2, S100A13, SAE1, SANBR, SAR1A, SARNP, SART3, SAT1, SBDS, SCAMP5, SCLY, SDC3, SDHA, SENP2, SEPHS1, SERTAD3, SETD1A, SFPQ, SGIP1, SGPL1, SGSH, SH2B1, SH2D4B, SH3BP5, SHC2, SKIDA1, SKOR1, SLAIN1, SLAIN2, SLC22A17, SLC25A19, SLC25A51, SLC26A5, SLC27A3, SLC2A4, SLC35E4, SLC35F6, SLC36A4, SLC38A6, SLC39A1, SLC39A12, SLC5A3, SLC6A1, SLC6A5, SLC7A14, SLC9B2, SLC9D1, SLCO2A1, SMARCB1, SMC6, SMG7, SMIM11, SMIM14, SMIM17, SMIM18, SMYD5, SNAI2, SNAP91, SNU13, SNX8, SOAT1, SORBS2, SOX10, SPAG16, SPCS2, SPG21, SPPL3, SPRED2, SPRED3, SPRYD3, SPTLC1, SRP68, SRRM1, SSBP2, SSBP4, STARD3, STEAP1, STEAP2, STK25, STK32A, STK32B, STX6, STX7, SUB1, SUPT3H, SVOP, SVOPL, SWAP70, SYAP1, SYBU, SYN2, SYT11, TACR2, TAF3, TAF8, TAPT1, TBC1D20, TBC1D7, TBPL1, TCF7L2, TCP11L2, TESMIN, TET3, TEX261, TFB1M, TFDP1, TFPI2, TGFB3, TGFBR2, THEMIS, THOC6, TMCC1, TMED1, TMED5, TMEFF1, TMEM138, TMEM150C, TMEM185A, TMEM196, TMEM33, TMEM50A, TMEM94, TMPRSS7, TMTC2, TNFAIP1, TNNC1, TNNI1, TNNT3, TOGARAM2, TPP2, TRABD, TRAP1, TRAPPC12, TRAPPC3, TRIM42, TRIM44, TRIM47, TRIP10, TRIP11, TRIP6, TRMT61A, TSC1, TSEN34, TSFM, TSG101, TSN, TSPAN12, TSPAN17, TSPAN9, TTC17, TTC33, TTC39B, TTC8, TTLL3, TUBGCP4, TWSG1, TXLNB, U2AF2, UBA3, UBA52, UBAC1, UBASH3A, UBE2C, UBE2H, UBE2J2, UBE2Q1, UGP2, UPF1, UPK1B, UQCC2, USH1G, USP48, VASH1, VMP1, VPS16, VPS25, VPS26C, VPS33A, VPS41, VSTM2B, VTCN1, VWC2, WASF3, WDR19, WDR41, WDR43, WDR54, WDR55, WDR93, WIPI2, WNK4, WNT10B, WNT2B, WSCD2, XPNPEP3, XRCC4, XRCC5, YY1, ZBTB16, ZCCHC17, ZDHHC17, ZFP90, ZFPM2, ZMAT2, ZNF106, ZNF362, ZNF706, ZNF850, ZNRF1, ZPLD1, ZPR1, ZSWIM8, ZW10, ZWILCH

Column: 42003_2023_4415_MOESM12_ESM.xlsx-Supplementary_Data_10-Unnamed_1
Caption: as background. Our analyses yielded 1972/1993/1547/1383 PSGs and 694/751/664/583 REGs for DS/OS/MM/PR (Supplementary Data 3–**10**)  Supplementary Data 10
Genes (573): AACS, ABCB7, ABHD2, ACER1, ACTR8, ADAT2, ADORA1, ADRA1D, ADRA2B, ADRB2, AJUBA, AKAP8L, AKAP9, AKIRIN2, ALDH16A1, ALG6, ALKBH8, AMZ2, ANAPC11, ANKRA2, ANKRD2, ANXA9, AP4M1, AQP2, ARFIP2, ARFRP1, ARHGAP21, ARHGEF1, ARHGEF17, ARHGEF3, ARHGEF33, ARL15, ARL8B, ARMC8, ARRDC2, ARRDC3, ASIC1, ATG5, AVPR1B, B3GNT5, BABAM1, BAHD1, BECN1, BICDL2, BMAL1, BNIP2, BORCS5, BPHL, BRS3, BTG3, C1QTNF7, C8B, CABP2, CACNG3, CADM1, CADM2, CAMSAP2, CAPG, CAPZB, CCDC148, CCDC169, CCDC97, CCNL1, CCNT2, CCR10, CCSER2, CDC37L1, CDC42SE2, CDIP1, CELF5, CENATAC, CHCHD6, CHGA, CHRM1, CHRNA10, CHST11, CHST15, CIB2, CLCC1, CLIC1, CLPTM1, CNGA4, COL17A1, COL7A1, COL9A1, COX19, CPM, CRACD, CREB3L4, CRIPT, CTDP1, CTSF, CUEDC1, CWC15, CYB5R3, CYP2E1, DBNDD1, DCAF12, DCX, DEPDC7, DHRS11, DHRS9, DHX30, DIS3L2, DIXDC1, DMRT2, DMRTC2, DMTF1, DMTN, DNAJB13, DNAJC18, DOK2, DPY19L3, DUS3L, ECD, ECHS1, EDF1, EDRF1, EEF1AKMT3, EEF2K, EEFSEC, EIF2AK1, EIF3L, EIF4ENIF1, EIF5B, ELK3, ENGASE, EPN3, EVL, EXOC8, FAH, FAM168A, FAM222B, FBLN1, FDFT1, FGF4, FIG4, FKBP3, FLOT1, FNBP4, FNTB, FOSL2, FOXK1, FOXN4, FOXO4, FOXP1, FRS2, GABBR1, GALNS, GALNT15, GAN, GARNL3, GC, GDAP1, GFOD1, GFOD2, GJD4, GLO1, GLRB, GNAL, GNAT3, GNB1L, GOLT1A, GOT2, GPAA1, GPC5, GRAMD2B, GRIN1, GSR, GSTM5, GTF2F2, GTF2H1, GUCD1, HARBI1, HDAC3, HDDC2, HDHD2, HENMT1, HEXD, HHEX, HLF, HM13, HMBOX1, HNF1A, HOXB6, HOXC8, HTR2A, IARS2, IBTK, ICA1, ID2, IDH3G, IFRD1, IFRD2, IFT88, IGF1, IGFBP1, IGHMBP2, IKBIP, IL17RD, IL1RAP, IL2, IL34, IMPACT, ING4, ING5, INHBA, INIP, IPO9, IRF2BPL, ISG20, ISLR, ITGB1BP2, JAZF1, JMJD6, KAT5, KCMF1, KCNIP2, KCNQ1, KIDINS220, KIN, KLHDC9, KLHL29, KMT5A, KRTCAP2, L3MBTL3, LDB1, LDHD, LECT2, LHX6, LHX9, LMF2, LRRC2, LRRFIP2, LZTFL1, LZTR1, MACROD1, MAN2B2, MAP1S, MAP2K3, MAP3K4, MAP7D1, MAZ, MBTPS1, MCMBP, MCUB, MECR, MED23, MEF2C, MEF2D, METTL24, METTL5, MFSD11, MLLT6, MMD, MMUT, MOB4, MOV10, MPP3, MRAS, MRPL47, MRPS14, MSI1, MSI2, MSL3, MSRB3, MTCP1, MTG1, MTREX, MTX1, MVP, MYCBPAP, MYLIP, MYO15A, MYZAP, NAA60, NABP1, NAGLU, NAT10, NCAPG2, NCBP2, NDEL1, NDRG2, NDUFS7, NECTIN3, NEDD8, NEK8, NET1, NETO1, NFAT5, NPAS3, NPC2, NPY1R, NR1D1, NR1H2, NR2C2AP, NR5A2, NR6A1, NRDC, NRF1, NRK, NSMAF, OCIAD1, OLA1, OPCML, OR1L4, OXNAD1, PACRG, PACRGL, PACSIN3, PAK4, PAK5, PALM3, PARP12, PAX4, PAX6, PBRM1, PBXIP1, PCBD1, PCED1A, PCP4, PDCD10, PDCD7, PDGFD, PEX1, PEX11G, PEX16, PGM3, PHACTR2, PHEX, PHLDB3, PICK1, PINX1, PITPNC1, PJVK, PKNOX2, PLA2G4F, PLEKHB2, PMCH, PNLDC1, POGLUT2, POGZ, POLR3F, PRDX2, PRKAB1, PRMT8, PROSER2, PRSS22, PRSS33, PRSS38, PRSS53, PSKH1, PSMD10, PSMD7, PSPC1, PTH1R, PTP4A1, PTPA, PTPN5, PTRH1, PWP2, PWWP2A, PXDN, PXN, R3HDM4, RAB26, RAB3GAP1, RABL3, RAI1, RALYL, RASIP1, RASL10A, RASSF2, RASSF5, RASSF9, RBCK1, RBM15, RBM25, RBMS1, RBPJ, RBPMS2, RCAN2, RDH8, RECK, REEP2, REEP4, RETREG3, RGCC, RGS14, RGS2, RGS5, RHPN1, RILPL1, RIMS3, RNF115, RNF122, RNF170, RNF186, RNF216, RNF24, RNPEPL1, RORB, RPL35, RPS13, RPS2, RPS7, RRAGC, RSRC2, RUVBL2, RWDD2B, SACK1H, SACS, SAG, SARNP, SCRIB, SDHA, SEC22A, SEMA4D, SEPTIN9, SERPING1, SESN1, SFXN1, SGK1, SH2B1, SH3BGR, SH3BGRL2, SH3BGRL3, SH3D19, SHC3, SIRT5, SKA3, SLAMF8, SLC16A12, SLC25A17, SLC26A5, SLC35F4, SLC35G1, SLC9D1, SLK, SMIM14, SMIM7, SMS, SNAP47, SND1, SNPH, SNRK, SNRNP48, SNRPB, SNRPD1, SNRPG, SNX33, SORBS2, SORBS3, SPACA3, SPATA19, SPATA6, SPG7, SPNS1, SPO11, SPON1, SPTY2D1, SRBD1, SRL, SRR, SRSF3, SSBP4, ST6GALNAC3, STK24, STK25, STMN4, STX2, STX7, SUN2, SUPT3H, SVBP, SVOP, SYP, SYT4, SYTL4, SZRD1, TAB1, TAF5, TAFA3, TBC1D17, TBX10, TDRKH, TEAD2, TECPR2, TET1, TEX261, TFAP2D, THOC6, TMED1, TMED3, TMED7, TMEM120B, TMEM178B, TMEM18, TMEM196, TMEM255A, TMEM50B, TMEM59, TMPRSS11F, TNNI2, TNNT3, TNRC18, TOM1L2, TOMT, TOR1A, TOR1B, TOX2, TOX3, TPCN1, TPM2, TPP2, TRAPPC4, TRIM42, TRIM54, TRMT6, TRPT1, TSLIG1, TSPAN8, TSPAN9, TTC28, TTR, TYW5, UBL3, UCK1, UNKL, USO1, USP19, UTP11, UXS1, VCPKMT, VGLL4, VPS16, VPS72, VWC2, WASF2, WASF3, WBP2, WDR46, WDR5, WIPI1, WIZ, XPNPEP1, YARS1, YIPF6, YPEL4, ZBTB16, ZBTB38, ZC3H8, ZCCHC14, ZDHHC1, ZDHHC13, ZDHHC15, ZDHHC16, ZDHHC17, ZFP41, ZFP64, ZMAT4, ZNF148, ZNF212, ZNF263, ZNF277, ZNF280B, ZNF385B, ZNF420, ZNF512B, ZNF618, ZNF653, ZNF775, ZPLD1
